Paper: PMC3307063 (part 2 of 2)
Gene lists read by software from the paper's tables and supplementary files (Rummagene). Names were converted to human gene symbols, whatever the organism studied; row order is not kept.

Column: onc2011312x1.xls-CAFNPF_not_EMB-Gene
Caption: Click here for additional data file
Genes (617): A1BG, AADACL4, ABCA1, ABCA6, ABCA8, ABCA9, ABCB1, ABCC1, ABHD12, ABHD13, ABHD5, ABHD8, ACADVL, ACAP2, ACAT1, ACER3, ACSL4, ADA, ADAM12, ADAM17, ADAR, ADH1B, ADHFE1, ADM2, ADORA2B, ADRA2C, AGA, AHNAK2, AIFM2, AK5, AKR1B10, AKR1C3, ALDH1L2, ALDH6A1, ALG13, ALG2, ALPL, AMZ2, ANGEL2, ANKH, ANKRD11, ANKRD42, ANTXR1, ANXA1, ANXA2R, AOX1, AP5M1, AP5Z1, APCDD1L, APH1B, APOL6, AREG, ARFGEF2, ARHGAP24, ARMC9, ARMCX2, ARPP19, ASB5, ATG3, ATP6V1B1, ATP8B2, ATP8B4, B3GALT4, B4GALT5, BACH1, BCAT1, BCKDHB, BCL2L13, BDKRB1, BDKRB2, BHMT2, BIRC3, BMPER, BNIP2, BNIP3L, BST1, BTD, C14orf119, C19orf12, C3orf52, C4B, C8orf76, CA12, CABLES1, CALHM5, CALR, CAMK1D, CAP1, CAPN2, CARS1, CASP4, CBLN3, CBR3, CCBE1, CCDC80, CCL11, CCL7, CCN2, CCNG1, CCNH, CCPG1, CD1D, CD44, CD47, CD55, CDCP1, CDK15, CDKN2A, CDKN2B, CDKN2C, CEP20, CEP350, CFB, CGREF1, CHAC1, CHI3L1, CHI3L2, CHORDC1, CHST15, CLDN23, CLEC2B, CLIP1, CLIP4, CLU, CNOT7, COA1, COL8A1, COLEC10, COMMD5, COP1, CORO6, CPD, CPEB1, CPNE7, CPT1B, CREG1, CRIM1, CSNK1A1, CST3, CSTA, CTSB, CTSC, CTSL, CUL5, CXCL1, CXCL2, CXCL3, CXCL5, CXCL6, CXCL8, CYP24A1, CYP2S1, CYP2U1, CYRIA, DBNDD2, DCUN1D3, DDO, DIO2, DKK3, DMKN, DNAI3, DORIP1, DPP4, DPY19L4, DRAM1, DTX3L, DUSP14, DUSP3, DYNLL1, DYNLRB2, DYRK3, ECE2, ECM1, EDA2R, EDEM3, EEA1, EIF3H, EIF4E3, EIF5A2, EIF5B, ELL2, EMC3, ENDOD1, ENTPD7, EPAS1, EPDR1, ERAP1, ERGIC2, FAAP24, FAH, FAM107B, FAM120A, FAM168A, FAM180A, FAM20A, FAM86B1, FAM91A1, FBLN1, FBXO33, FBXO8, FBXW8, FDFT1, FERRY3, FEZ1, FGF7, FN1, FNDC3B, FOSB, FOSL1, FRS2, GAA, GABARAPL1, GALNT12, GAS6, GATD1, GBA1, GBP1, GBP3, GBP4, GCNT1, GDF5, GGCX, GGPS1, GK, GLDN, GNG12, GNPTAB, GPD2, GPNMB, GPX3, GREM1, GSDME, GTF2F2, GTF2H1, GTPBP3, GXYLT1, HACD1, HAGHL, HAUS8, HDDC3, HELQ, HERC4, HERC6, HERPUD2, HGF, HLA-E, HLA-F, HMGA1, HSD11B1, HSF1, HYAL1, HYCC1, IARS1, ICAM1, IDE, IDH3A, IFI16, IFI35, IFI6, IGF2R, IGFBP7, IL13RA1, IL15RA, IL17RA, IL18, IL33, IL34, IL6, IL7, IMPACT, INKA2, ITGA11, ITGAV, ITGBL1, JADE2, KATNAL1, KATNBL1, KIAA0586, KLHL18, KLHL36, KPNA4, KTN1, LACC1, LACTB2, LAMP2, LGALS8, LHFPL2, LIFR, LIMS3, LIN7C, LMCD1, LOXL4, LPXN, LRRC2, LRRC20, LY96, LYN, LYRM1, LZTFL1, M6PR, MAK16, MAN1A2, MANBAL, MAP3K5, MAPK1, MARS2, MASP1, MBP, MC1R, MCTP1, ME1, MECR, MESD, MET, MFAP1, MGST1, MINDY3, MISO1, MKLN1, MMP19, MOCOS, MON1B, MOSPD2, MOXD1, MPZL1, MR1, MRPL35, MRPL44, MRPS27, MRS2, MSRB3, MT2A, MTF1, NABP1, NAGPA, NAT1, NBPF1, NCOA7, NDC1, NDUFA3, NDUFAF7, NEK6, NFASC, NFATC1, NFKBIZ, NIBAN1, NIP7, NIPA1, NNMT, NOCT, NOD1, NOL3, NPR3, NQO1, NT5DC1, NT5E, NUB1, NUDC, NUDT21, NUP153, NUP62, OPTN, ORAI3, OSBP, OSBPL3, OSGIN2, OSMR, OSTM1, OTULIN, OXTR, PALB2, PAPPA, PBRM1, PCDHGC3, PCNX1, PCYT1A, PDE4A, PDE4DIP, PDGFD, PEA15, PELO, PFDN1, PGRMC2, PHLDA1, PIGC, PIGF, PIGQ, PIK3CB, PINX1, PIP4K2C, PITHD1, PKIB, PKNOX1, PLA1A, PLA2G4C, PLAAT3, PLD1, PLEKHA3, PLIN2, PLOD2, PMAIP1, PMF1, PNPLA7, PNRC1, PODN, POLDIP2, POLR1D, POLR2L, POMP, PPP2CB, PPP2R1B, PPP6C, PRDM4, PRELP, PRKAG1, PROSER1, PRRG1, PSG4, PSMB2, PSMB5, PSMB7, PTGR2, PTGS2, PTPN11, PTTG1IP, PXK, PYGL, QNG1, RAB27A, RAB29, RAB4B, RAB5C, RAI14, RASGRF2, RBIS, RELB, RESF1, RFXAP, RGP1, RHOBTB3, RICTOR, RIF1, RIPK1, RMDN1, RND3, RNF13, RNF213, RPL5, RPS23, RPS4Y1, RRAS2, RRM2B, RRP8, RTL8B, RUNX2, SAMD9L, SCRN1, SCYL3, SEC14L1, SENP2, SENP8, SERPINA3, SERPINB8, SERPINE2, SERTM2, SESN2, SFRP4, SGIP1, SH2D5, SH3KBP1, SIPA1, SIVA1, SLC12A2, SLC20A2, SLC25A44, SLC27A6, SLC2A12, SLC31A1, SLC31A2, SLC35A3, SLC35F6, SLC38A1, SLC38A6, SLC41A2, SLC61A1, SLC67A1, SLC6A15, SLC7A11, SLFN11, SLFN12, SLFN5, SMAD2, SMAD3, SMIM43, SMURF1, SNAP23, SNRPA1, SNX13, SNX18, SNX27, SOAT1, SOD1, SOD2, SP100, SPA17, SPACA9, SPAG1, SPATA2L, SPHK1, SPIN3, SPON2, SPR, SQOR, SQSTM1, SRD5A3, SS18, SSH2, SSTR1, STAM2, STAMBPL1, STC2, STEAP1, STK17B, STK24, STOM, STXBP1, SUPT3H, SVEP1, SYNC, SYNPO2, SYPL2, TACC1, TACO1, TAF3, TAP2, TASOR2, TBC1D16, TBC1D20, TBC1D22A, TBC1D25, TCTN3, TDP2, TEX261, TFPI2, THBS1, THEMIS2, TICAM2, TIGAR, TIMM17A, TLCD4, TLE4, TM9SF1, TM9SF4, TMED5, TMEM11, TMEM140, TMEM185B, TMEM200A, TMEM217, TMEM33, TMEM65, TNFAIP6, TNFRSF10C, TNFRSF11B, TNFSF13B, TOR1AIP2, TPM3, TPMT, TRADD, TRAK2, TRAPPC10, TRAPPC6B, TRIM32, TRMT1L, TRMT6, TRPA1, TRPC4, TRPV2, TTC39B, TTC9C, TXNIP, TXNL1, UBOX5, UBXN8, UCHL1, UCK1, USP25, USP30, USP44, VEZT, VKORC1, VOPP1, VPS13D, VTI1A, VWA5A, WDR36, WIPI1, YTHDF1, YTHDF3, ZBTB38, ZC3H12A, ZC3H12C, ZC3H15, ZFAND6, ZFYVE16, ZFYVE28, ZMYND12, ZNF226, ZNF230, ZNF248, ZNF337, ZNF37A, ZNF600, ZNF605, ZNF790, ZNFX1, ZSWIM6

Column: onc2011312x1.xls-NPFEMB_not_CAF-Gene
Caption: Click here for additional data file
Genes (824): ABCD1, ABCF1, ABCG1, ACAA2, ACACB, ACOT4, ACTG2, ACTN1, ACTN4, ACTR2, ACVR1B, ACVR2A, ADAMTS10, ADAMTS19, ADAMTS3, ADAMTS7, ADAMTS8, ADAP1, ADCK2, ADCY1, ADCY3, ADD3, ADGRD1, ADGRG1, ADGRG6, AFAP1L1, AGER, AGGF1, AGO2, AIMP1, AK3, AKAP12, ALB, ALDH1B1, ALDH9A1, ALDOA, ALMS1, AMPD3, ANAPC1, ANAPC4, ANGPT1, ANKFY1, ANKIB1, ANKRD11, ANKRD27, AP1B1, AP4M1, APLP2, APOBEC3F, ARF3, ARHGAP18, ARHGEF39, ARIH2, ARL4C, ARMC8, ARPC2, ARRDC4, ARSD, ARVCF, ASF1B, ASL, ASPM, ATAD2B, ATF6, ATF7IP, ATP1B1, ATP2B1, ATP6V1A, ATP7B, ATR, AUP1, AURKA, AXL, BACE1, BAG4, BBS12, BBS7, BCCIP, BLOC1S2, BLTP1, BMP6, BPTF, BRWD1, BSDC1, BUB1, BUB1B, BUD13, C1QTNF2, C8orf34, C8orf76, CA11, CA9, CACNA1H, CALD1, CAMK2N2, CAMTA1, CANX, CARD8, CASP3, CAV1, CAVIN3, CBFA2T2, CBR4, CBX5, CCDC18, CCDC186, CCDC34, CCDC82, CCDC88B, CCDC93, CCN4, CCNA2, CCNB1, CCNB2, CCND2, CCSER2, CD200, CD83, CDC20, CDC42, CDC45, CDC50B, CDCA2, CDCA4, CDCA5, CDCA8, CDK2, CDK6, CDT1, CELSR2, CEMIP, CENPE, CENPM, CENPU, CEP104, CEP112, CEP57L1, CEP76, CEP95, CFAP298, CFAP44, CHAF1A, CHD6, CHD7, CHD9, CHEK1, CHPT1, CHST12, CHST7, CIAO1, CIRBP, CLCN3, CLDND1, CLEC3B, CLTRN, CMIP, CNOT2, CNPY2, COMMD7, COMTD1, CORO1A, CORO7, COX11, CPNE3, CRLF1, CRNKL1, CSE1L, CSNK1A1, CUL4A, DAG1, DAZAP1, DBNDD1, DCHS1, DCN, DDI2, DDOST, DDRGK1, DDX1, DDX42, DDX46, DDX6, DENND2C, DENND6A, DEPDC1, DGAT2, DHX30, DIAPH3, DICER1, DIRAS3, DLAT, DLGAP5, DNAJC12, DNAJC9, DNALI1, DNASE1, DNER, DNMT3A, DNTTIP2, DOK3, DOK5, DORIP1, DPP3, DRC4, DSTN, DTL, DUS1L, DUSP16, E2F7, EARS2, EBI3, EDC3, EDF1, EGFL6, EHBP1, EHBP1L1, EHHADH, EIF4A1, EIF4A2, ELK3, ELN, ELOVL6, EMILIN2, EMP2, ENDOG, ENO1, ENPP4, ENPP5, ENSA, EPHA2, ERO1B, ESPL1, ETNK1, EXO1, EXOSC9, EZR, FAABTP, FAF1, FAM110A, FAM114A1, FAM131A, FAM234B, FAM76A, FANCE, FANCF, FARP1, FARS2, FBF1, FBXO10, FBXO25, FGFR4, FLT4, FLVCR1, FMNL2, FOXM1, FRA10AC1, FRY, FSD1L, FSTL1, FZD10, G2E3, G3BP1, GAB2, GALE, GALK2, GALT, GATAD2A, GBA2, GDAP2, GFOD2, GID4, GIMAP2, GINS3, GLI1, GMPPB, GNB1L, GPALPP1, GPATCH1, GPATCH2, GPATCH2L, GPC4, GPHN, GPR160, GRAMD1B, GRHPR, GSTM3, GSTM5, GSTP1, GTPBP10, GTSE1, GYPE, GYS1, H2AJ, H2AX, HACD3, HBEGF, HDDC3, HDGF, HEBP2, HELLS, HILPDA, HIPK1, HLA-DPB1, HMGA2, HMGB1, HMGB2, HMMR, HNRNPC, HNRNPLL, HNRNPR, HOMEZ, HOXA9, HSDL1, HSPA5, HSPH1, HTRA2, IDS, IFT56, IFT88, IK, IKZF5, IMPA1, INA, INF2, ING3, INHBA, INHBE, INIP, INTS11, IPO11, IQGAP3, IRAK2, IRF7, ISCA2, ITCH, ITGB1, ITSN1, IVD, JAM2, JCAD, JKAMP, JMJD1C, KAT6B, KBTBD6, KCNN2, KCNT2, KCTD12, KCTD13, KCTD15, KCTD6, KHDRBS1, KIF15, KIF16B, KIF18A, KIF20A, KIF20B, KIF2C, KIF4A, KIF5B, KIFC1, KLF7, KLHL8, KLHL9, KMT5B, KNL1, KNTC1, KRABD3, KRAS, KRR1, KTN1, L3MBTL3, LARS2, LIG1, LIMD1, LIX1L, LMLN, LMNB2, LMO4, LNX1, LPAR6, LRP12, LRPPRC, LRRC28, LSM14A, LSM7, LYAR, MAGED2, MAML2, MAN2A2, MANEA, MAOA, MAP3K15, MAP9, MAPK8, MAPKAPK2, MATR3, MCAM, MCM5, MCM9, MCUR1, MED21, MED8, MEGF6, MESD, METAP2, METTL9, MFHAS1, MGLL, MIER2, MIER3, MKI67, MLF2, MLX, MMS22L, MMUT, MN1, MND1, MOB3C, MOSPD3, MPP7, MRPL19, MRPL35, MRPL37, MRPL4, MRTO4, MSRB2, MSTN, MTA3, MTBP, MTCL1, MTERF3, MTFP1, MTPAP, MYBL2, MYCBP, MYH11, MYOCD, NAA15, NAIP, NAP1L2, NCAPD3, NCAPG, NCAPH, NCOA3, NDC1, NDUFB2, NECTIN1, NEDD1, NEURL1, NFIC, NHLRC1, NKAPD1, NMT2, NPEPL1, NPHP1, NRP1, NSUN6, NT5DC1, NUDCD1, NUF2, NUFIP2, NUP214, NUP50, NUS1, NUSAP1, OAS3, OGA, OLFM1, OSBPL3, OTULIN, PABPC1, PABPC5, PAFAH1B2, PAPPA2, PARD3, PARM1, PARS2, PBK, PCBP3, PCDHAC2, PCSK5, PDAP1, PDE4D, PDE8B, PDGFA, PDIA4, PDLIM3, PEA15, PEBP1, PECR, PEG3, PEX11A, PEX2, PFKFB3, PFN2, PGAP1, PGBD5, PHB1, PHF12, PHF14, PHF19, PHF2, PHIP, PHLDB1, PIAS4, PIK3C3, PIP4P2, PKM, PLA2R1, PLEKHA6, PLK1, PLK4, PLP2, PMEPA1, PMPCB, PNISR, PNKD, PNN, PNPLA8, POC1A, POLR1F, POLR2J, PON2, POU2F1, PPAT, PPDPF, PPHLN1, PPM1H, PPP1CB, PPP1R15A, PPP1R18, PPP2R5B, PPP4R3A, PRICKLE3, PRKAR1A, PRKCA, PRKCH, PRKCI, PRKRIP1, PRP4K, PRRC2C, PRSS23, PRSS35, PSIP1, PSMB3, PSMD8, PTCD1, PTCD3, PTGER3, PTGS1, PWP1, PWWP2B, QTGAL, RAB11A, RAB22A, RAB38, RAB6A, RAB7A, RAD50, RAD51, RAD51AP1, RAD51C, RAD54B, RARB, RARS2, RASAL2, RBBP6, RBM25, RBM39, RBMX, RECQL4, REPS1, REV1, RFC1, RFX2, RGCC, RGS4, RHOC, RIC8B, RIF1, RIGI, RIOK1, RLIM, RMI1, RNF10, RNF13, RNF170, RNGTT, RORB, RPL15, RPL35, RPL35A, RPL37, RPL4, RPN1, RPS2, RPS3, RRM2, RSBN1, RSF1, RSPO3, RSRC1, RSU1, RTKN2, RTN4, RUNX1T1, S100A4, SACK1H, SART1, SASH1, SBSPON, SCG2, SCN9A, SDC1, SEC31A, SELENOI, SEPTIN6, SERBP1, SERPINH1, SETD4, SETD5, SF3A1, SF3B2, SGK3, SGO1, SH3YL1, SHANK2, SHC4, SHCBP1, SHROOM3, SIKE1, SKA1, SKA3, SLC16A5, SLC17A9, SLC19A1, SLC24A3, SLC30A7, SLC36A4, SLC43A3, SLC46A1, SLC7A1, SLC7A5, SLC7A7, SLF1, SLIT3, SLPI, SMAD4, SMC2, SMC4, SMG1, SNAI1, SNED1, SNRNP48, SNX27, SNX6, SORBS1, SORBS2, SOX13, SP2, SPAG5, SPATA33, SPC25, SPDL1, SPICE1, SRSF1, SRSF10, SRSF3, SRSF5, SRSF9, SSX2IP, STAMBP, STARD13, STARD4, STMN2, STRBP, STX11, STX17, SUPT20H, SUV39H1, SYN1, TACC2, TACC3, TADA3, TAF6L, TAGLN, TAOK3, TARDBP, TAS2R14, TBCA, TCEAL7, TCEANC2, TCTN1, TDG, TECPR2, TEFM, TEK, TERF2IP, TFAM, THAP6, THEM6, THUMPD1, TIA1, TIGD1, TIMM10, TIMP3, TIPE1, TK1, TLE3, TLE4, TM4SF1, TM6SF1, TM6SF2, TMCC3, TMCO4, TMEM121, TMEM14C, TMEM177, TMEM185A, TMEM237, TMEM41A, TMEM45A, TMEM63A, TMEM87A, TMEM97, TMX1, TNFRSF1B, TNXB, TOMM7, TOX4, TP53BP2, TPD52L1, TPD52L2, TPM1, TPX2, TRA2A, TRAF6, TRAIP, TRAPPC12, TRDMT1, TRMT10B, TRMT10C, TRMT5, TRPV4, TSPAN13, TSPAN7, TSPAN8, TTC4, TTC7A, TTK, TTLL12, TTLL5, TTLL7, TTYH2, TUBA1B, TUBB, TUBB4B, TULP3, UBAP2L, UBE2S, UBE3D, UCHL5, UCK1, UHRF1, UPK3B, USP14, UVRAG, VAMP8, VAPA, VCL, VDAC1, VEGFA, VPS26C, VPS37D, VRK1, VSTM4, WARS2, WASL, WDHD1, WDR27, WDR33, WDR62, WDR91, WFDC1, WHRN, WNT2, XRCC3, XRN2, YWHAG, ZBED3, ZBTB44, ZC2HC1A, ZC3H13, ZDHHC3, ZFP82, ZKSCAN5, ZMYM5, ZNF146, ZNF177, ZNF20, ZNF200, ZNF239, ZNF280C, ZNF280D, ZNF292, ZNF367, ZNF420, ZNF441, ZNF443, ZNF48, ZNF516, ZNF559, ZNF569, ZNF589, ZNF606, ZNF610, ZNF653, ZNF701, ZNF708, ZNF710, ZNF738, ZNF768, ZNF777, ZRANB2, ZSWIM1

Column: onc2011312x1.xls-CAFEMB_not_NPF-Gene
Caption: Click here for additional data file
Genes (1037): ABCC9, ABI3BP, ABITRAM, ABTB1, ACACA, ACBD3, ACBD5, ACCS, ACER3, ACSL3, ACSL5, ACTB, ACTC1, ACTG1, ACVR1B, ACVR2A, ACVR2B, ACYP1, ACYP2, ADA2, ADAM11, ADAM33, ADAMTS5, ADAMTS9, ADNP2, ADORA2A, AEBP2, AFAP1L2, AGO1, AGPAT5, AKAP8L, AKR1C2, AKT2, ALG13, ALKBH1, ALKBH4, ALKBH8, AMIGO2, ANGPTL1, ANK2, ANKDD1A, ANKMY1, ANKRD12, ANKRD17, ANKRD50, ANOS1, AP2B1, AP3S1, AP4S1, APBA2, APOD, APOOL, APPL1, ARHGAP27, ARHGAP28, ARHGEF6, ARHGEF9, ARID5A, ARIH1, ARIH2, ARL4D, ARMC8, ARMCX5, ARRB2, ARRDC1, ASAH1, ASB14, ASIC3, ASPN, ATAD3B, ATG10, ATG4A, ATG4B, ATP5F1C, ATP5MC3, ATP6AP1, ATP6V0B, ATP6V1C1, ATPAF1, ATPAF2, AUTS2, B3GALNT1, B3GLCT, B4GALNT4, BACH2, BAIAP2, BAMBI, BAZ2A, BCCIP, BCL2L11, BCLAF1, BCLAF3, BCOR, BEND6, BHLHE41, BICD1, BLMH, BMF, BNC2, BOD1L1, BOLA1, BORCS5, BPHL, BPTF, BRD2, BRF2, BRWD1, BTD, BTG2, C11orf58, C11orf71, C19orf44, C19orf47, C1D, C1QL1, C1QTNF7, C2, C6orf62, C6orf89, C7, C9orf72, C9orf78, CAB39L, CACNA1C, CAD, CADPS2, CALD1, CALML4, CAMK1G, CAMSAP1, CAP2, CAPNS1, CAPRIN1, CAPZB, CASKIN2, CBFA2T2, CBLB, CBX3, CC2D1A, CC2D1B, CCDC112, CCDC125, CCDC50, CCDC6, CCNL2, CCNQ, CCNY, CCT6A, CD74, CDADC1, CDIN1, CDO1, CEBPZ, CELSR1, CENPP, CEP41, CEP70, CERS6, CFAP20, CFAP298, CFDP1, CHCHD7, CHD1L, CHD2, CHD3, CHD4, CHD8, CHKA, CHML, CHMP1A, CHORDC1, CIAO2B, CIART, CIB2, CIDEB, CIDEC, CIPC, CISH, CLCN6, CLIC2, CLK1, CLK4, CMYA5, CNNM1, CNOT3, CNOT6L, CNOT8, CNTLN, CNTRL, COG1, COG6, COL24A1, COL27A1, COPS5, COQ4, COQ7, COX7A1, COX7B, COXFA4L2, CPNE3, CPNE8, CPSF1, CPXM1, CRBN, CRLS1, CRNKL1, CRYZL1, CSNK1E, CTC1, CTNND1, CTPS2, CTSD, CTTNBP2NL, CUEDC1, CYB561D1, CYP1B1, CYP20A1, DAAM1, DACT1, DBP, DCAF16, DCAF6, DCLK2, DCLRE1A, DCUN1D2, DDX56, DDX59, DELE1, DENND11, DENND1A, DES, DGCR8, DHCR7, DHDDS, DIDO1, DIP2A, DMAC2L, DMPK, DNAAF9, DNAJC7, DNHD1, DORIP1, DPH6, DPP3, DPY19L2, DRC8, DRC9, DST, DSTN, DUSP11, DUSP22, DUSP23, DYNLT1, DYRK2, E4F1, ECPAS, EEF1AKMT3, EEF2, EEFSEC, EFNB1, EFNB3, EGFL8, EHMT2, EID3, EIF2A, EIF4B, EIF4E3, EIF4EBP2, ELOC, ELP3, ELP5, EMC9, EML1, EML5, ENAH, EPB41L1, EPC2, EPHB2, EPS15L1, ERCC6, ERGIC3, ESS2, ETV6, EVL, EXOC2, EXOSC5, EYA1, EZH1, FAM117A, FAM13C, FAM162A, FAM171A1, FAM43A, FANCC, FBLN2, FBXL4, FBXO11, FBXO31, FBXO32, FBXO4, FBXO9, FBXW2, FCF1, FCGR2A, FGD1, FHIP1B, FKBP8, FLRT3, FMNL3, FMR1, FOXJ2, FOXL1, FOXN3, FOXO1, FRAT2, FRZB, FSCN1, FUBP1, FXR1, FZR1, GABARAPL2, GALNT16, GALNT4, GARRE1, GAS7, GEMIN5, GFRA1, GINS3, GIT1, GKAP1, GLB1L, GLIS3, GLUL, GMDS, GMEB2, GNAS, GNB2, GNG2, GOLGA1, GOPC, GOSR2, GPATCH11, GPATCH2, GPR162, GPT2, GSTO2, GTF3C2, GTPBP6, H2AC19, H2AZ1, H2AZ2, H4C8, HAAO, HBS1L, HEATR5A, HEMK2, HES1, HEXA, HGSNAT, HIF1AN, HIVEP2, HMBOX1, HMBS, HMGB1, HMGN3, HNRNPA0, HNRNPA3, HOXA2, HOXB2, HOXB3, HPS1, HS2ST1, HSD17B1, HSD17B14, HSP90AA1, HSP90AB1, HSPB2, HSPBAP1, HSPH1, HTR2B, HVCN1, ICMT, ID2, ID4, IDE, IFNGR2, IGDCC4, IK, IL17RC, INCA1, INF2, ING3, INKA2, INO80C, INSIG2, INSR, INTS5, INVS, IRAK1BP1, IRX2, ISL1, ITCH, ITGB1BP1, ITPRID2, JAG2, JCAD, JHY, JMJD6, JRK, JRKL, KCND1, KCTD15, KHDC1, KIAA1755, KIF2A, KLC2, KLF11, KLHL12, KLHL20, KLHL24, KMT5B, KMT5C, KPNA1, KRABD4, KRIT1, KRR1, KRT85, L3HYPDH, L3MBTL3, LAMB1, LAMB2, LAMTOR1, LANCL2, LARP1B, LARP7, LCAT, LCORL, LDB1, LGR4, LHPP, LIN7B, LMBRD2, LOC730098, LRATD1, LRIG2, LRP4, LRRC1, LRRC27, LRRC37A2, LRRC56, LSM14B, LTO1, LUC7L3, LYRM2, MAF, MAFB, MAGED1, MAGI1, MAMLD1, MAN1A2, MANEA, MANEAL, MAP3K2, MAP3K6, MAP6D1, MAPRE2, MAPT, MARCHF6, MBD1, MBD5, MBD6, MCFD2, MCM7, MCPH1, MDM4, MECOM, MED13, MED17, MED6, MED8, MEF2D, MEGF8, MEMO1, METTL4, MFF, MFSD1, MGP, MIB2, MID1, MKKS, MLEC, MLLT3, MMAB, MMP11, MMP23B, MMUT, MPHOSPH8, MPRIP, MRGBP, MRPL19, MRPL4, MRPS34, MRS2, MSL2, MT1X, MTA2, MTA3, MTAP, MTERF2, MTERF4, MTHFD1L, MTHFSD, MTM1, MTNAP1, MTURN, MVB12B, MVK, MYH9, MYLIP, MYO5A, MYO6, MYO9A, MYORG, N4BP2L2, NAA35, NAALADL1, NAB2, NAP1L3, NAP1L4, NAPEPLD, NAPG, NAPRT, NBN, NBPF1, NBR1, NCOA1, NCOA3, NDE1, NDFIP1, NDUFA12, NDUFAF7, NEDD4L, NEFL, NEK11, NELFA, NEO1, NET1, NETO2, NFATC3, NFIX, NFKBIL1, NFX1, NFXL1, NGRN, NHLRC2, NIPSNAP3B, NMNAT3, NNAT, NOL4L, NOL8, NOP56, NOSIP, NPAS3, NPHP3, NPNT, NR2F2, NRDC, NRF1, NSFL1C, NUDC, NUDT13, NUDT4, NUP107, NUP98, OARD1, OBI1, OBSCN, OBSL1, OGG1, OGN, OLFM2, ORC2, OSBPL7, OSCP1, PABIR3, PACS1, PAG1, PAGR1, PAPOLA, PAPSS1, PARP11, PARP8, PARVA, PARVB, PBRM1, PBX1, PCBP2, PCDHAC2, PCDHB15, PCM1, PCMTD1, PCSK1N, PDE5A, PDK4, PDXK, PDZD8, PEBP1, PGAP3, PGGT1B, PGM2L1, PGPEP1, PHC1, PHF14, PHF19, PHF20, PHKA1, PHLPP1, PHPT1, PIERCE2, PIGL, PIGO, PINX1, PIP5KL1, PKN2, PLA2G4B, PLA2G6, PLCD1, PLCL2, PLD3, PMEL, PMS2, POLG2, POLL, POLM, POLR3A, POMT2, POT1, PPAT, PPCDC, PPFIA3, PPFIA4, PPFIBP2, PPM1B, PPM1D, PPP1R12A, PPP1R13B, PPP1R3E, PPP2R2D, PPP2R5E, PPP4R2, PRADC1, PRAF2, PRDM2, PRKAR1B, PRKCD, PRKD2, PRMT3, PROSER2, PRPF38A, PRPF38B, PRSS27, PSAP, PSMA1, PSME3, PSME3IP1, PTCD3, PTGER1, PTGES3, PTGFRN, PTGR3, PTPN4, PUM1, PWWP3B, QTRT1, R3HCC1L, RAB11FIP3, RAB15, RAB21, RAB35, RABGAP1L, RACK1, RALGDS, RAMP2, RANBP10, RAP2C, RARA, RASA4, RBIS, RBM12B, RBM25, RBM38, RBM8A, RBPJ, RBPMS, RC3H2, RCAN3, RCOR3, RDH13, RDH5, RELL1, REN, RFFL, RFTN2, RGS14, RGS3, RHOBTB1, RHOBTB2, RHOJ, RHPN1, RIC8B, RIMKLB, RIOX2, RIPOR1, RIPOR2, RMND5B, RNF11, RNF144A, RNF157, RNF25, ROGDI, ROM1, RORA, RP9, RPL27, RPL30, RPL36A, RPL37A, RPP30, RPS14, RPS27A, RPS6KB1, RRP1B, RSRC2, RTF1, RTRAF, RUFY3, SAMD11, SANBR, SAP30BP, SARAF, SARM1, SARS2, SART3, SATB1, SCAMP1, SCLY, SCNN1D, SCP2, SCPEP1, SCUBE2, SDC1, SEC23B, SEC31B, SEC62, SECISBP2, SEMA3D, SEMA4C, SENP5, SESN1, SESTD1, SETD1A, SETD5, SF3A1, SFRP1, SFSWAP, SGCD, SGK2, SH2B1, SH3PXD2A, SIK2, SIRAL2, SIRT5, SKA2, SLC11A2, SLC16A2, SLC22A15, SLC25A16, SLC25A21, SLC25A42, SLC26A2, SLC26A6, SLC27A1, SLC29A1, SLC2A11, SLC36A4, SLC3A1, SLC40A1, SLC43A2, SLC44A1, SLC5A2, SLC7A8, SMAD6, SMARCA5, SMARCD3, SMARCE1, SMC2, SMPD2, SNAP29, SNAPC4, SNX27, SNX33, SOD1, SORL1, SOX13, SPAG16, SPARCL1, SPATA2, SPEG, SPIN1, SPMIP4, SPON1, SPRY1, SREK1, SRPX, SRSF1, SRSF8, SS18L1, STAC, STAMBP, STAU1, STK38L, STMN2, STN1, STX3, STX6, SULT1C2, SURF6, SUV39H2, SWT1, SYNJ2BP, SYNRG, TAF11, TAF3, TAMALIN, TARS3, TASP1, TBCD, TBL1X, TCEA2, TCEA3, TCF25, TCP11L1, TENT5C, TERF2, TET1, TFAP2C, TFAP4, TFDP2, THAP6, THAP8, THEM4, THOC2, THRA, THRAP3, THRB, TICAM1, TIFA, TIMM13, TIMP2, TJAP1, TLE3, TM9SF1, TMCC1, TMED9, TMEM131L, TMEM132B, TMEM184B, TMEM186, TMEM201, TMEM242, TMEM245, TMEM26, TMEM33, TMEM38A, TMEM39B, TMEM41A, TMEM44, TMEM50A, TMEM80, TMF1, TMLHE, TMTC2, TNIK, TNRC6C, TOB1, TOLLIP, TOP3B, TP53I3, TPR, TRAF1, TRAPPC2L, TRERF1, TRIB2, TRIM11, TRIM13, TRIM28, TRIM38, TRIM44, TRIM45, TRMO, TRNAU1AP, TRO, TRPS1, TRRAP, TRUB2, TSC22D1, TSC22D4, TTC21B, TTC3, TTC31, TTC33, TTI2, TTLL5, TUB, TUBE1, TWIST1, TXN2, TYW3, UBE2G2, UBE2J1, UBE2Z, UBOX5, UPF1, UPF3A, UQCRB, USO1, USP15, USP30, USP31, USP32, USP37, USP40, USP42, USP45, USP47, USP7, VEGFD, VIRMA, VIT, VPS33B, VPS4A, VPS54, WASHC4, WDR20, WDR24, WDR48, WDR59, WDR90, WDR91, WIPF1, WIPF2, WIZ, WSB1, WT1, WWC3, WWP1, WWP2, XPC, XPNPEP3, XRCC5, XYLT2, YWHAB, ZBED4, ZBED5, ZBTB21, ZBTB43, ZBTB44, ZCCHC2, ZDHHC21, ZDHHC3, ZDHHC4, ZEB1, ZER1, ZFHX4, ZFP1, ZFTRAF1, ZFYVE1, ZKSCAN4, ZKSCAN7, ZMYM2, ZNF117, ZNF138, ZNF169, ZNF174, ZNF181, ZNF182, ZNF197, ZNF225, ZNF229, ZNF234, ZNF250, ZNF263, ZNF268, ZNF285, ZNF287, ZNF304, ZNF317, ZNF324, ZNF346, ZNF347, ZNF354C, ZNF407, ZNF432, ZNF436, ZNF467, ZNF468, ZNF473, ZNF507, ZNF528, ZNF551, ZNF564, ZNF571, ZNF579, ZNF585B, ZNF589, ZNF592, ZNF609, ZNF611, ZNF624, ZNF627, ZNF644, ZNF646, ZNF652, ZNF660, ZNF706, ZNF71, ZNF76, ZNF764, ZNF766, ZNF816, ZNF83, ZNF875, ZNF92, ZNRF3, ZRANB2, ZSCAN16, ZSCAN9
